Paper: PMC6998350
Gene lists read by software from the paper's tables and supplementary files (Rummagene). Names were converted to human gene symbols, whatever the organism studied; row order is not kept.

Column: 13569_2020_Article_125.nxml--Quantitative_CTA_expression_level_median_Q1_Q3_min_max
Caption: STBS group. All cultures were characterized by high heterogeneity of studied genes expression (Table **2**)  Analysis of cancer/testicular genes expression in melanoma and STBS cellsGeneGAGEHAGENY-ESO1MAGEA1PASD1SCP1SEMG1SLLP1SPANXA1SSX1PRAME
Genes (8): SSX1 DDX43 SPANXA1 PASD1 PRAME MAGEA1 SEMG1 SPACA3
